Source: Rummagene, which extracts columns of genes from supplementary tables. Genes are given as human symbols even where the study used another organism, and not in the table's order.

Genes (24): IL10, PDCD1, IL1A, NCAM1, CD68, CD163, TLR8, TLR7, CD274, FPR1, CXCR2, IL21, CTLA4, FSCN1, CSF1, FCGR3B, TLR9, ADAM19, TNF, C3AR1, KLRB1, CD86, IL19, IL20
Column: main.nxml--Cell_Type
Caption: database. Spearman correlation values indicated in the tables (Table 1, Table 2, Table 3, **Table 4**)  The ACE2 correlated immune cell markers of toll-like receptors, macrophages, dendritic cells, natural killer cells, neutrophils, monocytes and cytokines in Luminal B subtype of BCToll-like receptorsTLR7TLR8TLR9MacrophageCD68CD163Dendritic Cells (DCs)FSCN1ADAM19Natural Killer cells (NK)NCAM1KLRB1NeutrophilsFCGR3BFPR1MonocyteCD86C3AR1CytokinesIL1AIL10IL19IL20IL21TNFCXCR2CSF1CD274CTLA4PDCD1

Paper: PMC7643628
